Paper: PMC10284425
Source: Rummagene, which extracts columns of genes from supplementary tables. Genes are given as human symbols even where the study used another organism, and not in the table's order.

Column: ppat.1011185.s002.xlsx-Sheet1-Unnamed_2
Caption: in Table 1. IP-MS/MS peptides and data are provided for all identified candidates in **S1 Table**  pUL138 interacts with proteins involved in the regulation of STAT1 signaling and the DNA damage response.Candidate interactions determined by IP/MS from infected fibroblasts (TB40/E-UL138FLAG) (MOI = 3) at 48 hpi. UL138FLAG was immunoprecipitated with a Flag antibody and following tryptic digest, peptides were identified by IP-MS/MS. Interacting candidates were subtracted from a control Flag pull-down from infected fibroblasts without a Flag tagged UL138. 128 candidates were identified and top interactions were identified by STRING and NCBI analysis. Top-ranking candidates involved in STAT1 signaling are listed based on the peptide count, scan count, and percent coverage.(XLSX)  Click here for additional data file
Genes (12): ATP2A1 CTNND1 DMWD EPHA2 GNAI2 JAK1 JUP OCRL RAB31 USP12 WDR20 WDR48
